Paper: PMC2518492
Source: Rummagene, which extracts columns of genes from supplementary tables. Genes are given as human symbols even where the study used another organism, and not in the table's order.

Column: 2413.nxml--Gene
Caption: (Applied Biosystems) TaqMan fluorogenic probes that were used in this study are listed in **Table 1**  Assay-on-Demand (Applied Biosystems) TaqMan fluorogenic probes used in the studyDLL1HES1InsulinJAG2NEUROD1NOTCH1NOTCH2NOTCH3NOTCH4p57PDX1RPLP0
Genes (10): DLL1, HES1, JAG2, NEUROD1, NOTCH1, NOTCH2, NOTCH3, NOTCH4, PDX1, RPLP0
